Paper: PMC4039573
Gene lists read by software from the paper's tables and supplementary files (Rummagene). Names were converted to human gene symbols, whatever the organism studied; row order is not kept.

Column: v1.xml-Table_1-Gene
Genes (23): ADCY8, ATP2C2, ATRNL1, BDNF, CACNA1C, CAMK2G, CLSTN2, COMT, CRTC3, DCDC2, DIP2C, DISC1, DNAAF4, GRIN2B, HTR2A, KIAA0319, NAGPA, NFKBIL1, PDE1C, PKNOX1, SHLD1, SPATA7, ZNF804A

Column: v1.xml-Table_4-Gene
Genes (15): ATP2C2, ATRNL1, BDNF, CLSTN2, DCDC2, DISC1, DNAAF4, HTR2A, KIAA0319, PDE1C, PKNOX1, SLC6A3, SPATA7, WWC1, ZNF804A
